Paper: PMC9750774
Source: Rummagene, which extracts columns of genes from supplementary tables. Genes are given as human symbols even where the study used another organism, and not in the table's order.

Column: 3373828.f1.docx-0-Name
Caption: Figure S1: the baseline auditory threshold of the animals. The baseline auditory thresholds of the left ear of animals over 8-32 kHz evaluated via ABR testing. Data are presented as means ± SD. Figure S2: AIFM2 is expressed in cochlea. AIFM2 fluorescence is uniformly distributed in the cytoplasm. Scale bar = 100 μm. HCs: hair cells; SV: stria vascularis; SGNs: spiral ganglion neurons. Figure S3: the chromatogram and mass spectrum of the perilymph sample. (A) Representative picture of the total ion current (TIC) chromatogram of the perilymph sample. (B) The tandem mass spectrum. The mass-to-charge ratio (m/z) of three daughter ions were 180.95, 152.90, and 134.95. (C) At 15 min, 1 h, and 3 h after injection, the concentration of the Fer-1 in perilymph of mouse cochlea was 2.077, 0.301, and 0.122 μg/L, respectively. Figure S4: Fer-1 treatment or noise exposure have little effect on GPX4 expression and the content of GSH in cochlea. (A) Representative pictures of GPX4 (green) in frozen cochlear sections. Scale bar = 100 μm. SV: stria vascularis; SGNs: spiral ganglion neurons; HCs: hair cells. (B) qRT -PCR verification of GPX4 mRNA expression levels in the cochlea of four groups of mice. (C) The GSH/GSSG ratio in the cochlea of four groups of mice. (D) The concentration of GSH (μmol/L) in the cochlea of four groups of mice. (E) The concentration of GSSG (μmol/L) in the cochlea of four groups of mice. (F) The concentration of glutathione (GSH and GSSG) (μmol/L) in the cochlea of four groups of mice. Figure S5: Fer-1 treatment exerts protective effects against NIHL partially by suppressing ferroptosis and apoptosis. (A‑D) Representative pictures of AIFM2, P53, SOD2, and ACSL4 in frozen cochlear sections. Scale bar = 100 μm. SV: stria vascularis; SGNs: spiral ganglion neurons; HCs: hair cells. (E‑K) qRT-PCR verification of P53, AIFM2, TfR1, ACSL4, SOD2, BAX, and AIF mRNA expression levels in the cochlea of four groups of mice. Table S1: primers for qRT-PCR analysis. The primer sequences for qRT-PCR analysis. The relative mRNA transcription levels were calculated by the 2-ΔΔCT method  Click here for additional data file
Genes (7): BAX, ACSL4, TP53, AIFM2, SOD2, AIFM1, GPX4
